Paper: PMC9596759
Source: Rummagene, which extracts columns of genes from supplementary tables. Genes are given as human symbols even where the study used another organism, and not in the table's order.

Column: Table1.XLS-net_network-The_network_data_of_histone_acetylation-related_genes_and_lncRNAs
Caption: Click here for additional data file
Genes (35): ATAD2B BAZ2B BPTF BRD2 BRD3 BRD4 CREBBP DPF1 DPF2 DPF3 EP300 HAT1 HDAC1 HDAC10 HDAC11 HDAC2 HDAC3 HDAC4 HDAC5 HDAC6 HDAC7 HDAC8 HDAC9 KAT2A KAT2B KAT6A KAT6B KAT7 KAT8 PBRM1 SIRT2 SMARCA2 SMARCA4 TAF1 YEATS4
